Paper: PMC8175075
Gene lists read by software from the paper's tables and supplementary files (Rummagene). Names were converted to human gene symbols, whatever the organism studied; row order is not kept.

Column: Table_2.DOCX-0-Gene_Name
Caption: through WEKA using CfsSubsetEval as the “Attribute Evaluator” with BestFirst as the “Search Method” (**Supplementary Tables 2**)  Description of shortlisted 45 proteins useful in the classification of survived vs. died COVID-19 patients  Click here for additional data file
Genes (28): APOM, CALB2, CCL2, CCN5, CD1C, CHIT1, CRIPTO, CXCL8, EGFR, FETUB, FGF5, GGH, GP2, IFNL1, IL17C, JCHAIN, LTBP2, MSTN, PDGFB, PROC, PROK1, PTX3, QPCT, SIT1, TARBP2, TGFA, UXS1, VCAN
